Paper: PMC9932980
Gene lists read by software from the paper's tables and supplementary files (Rummagene). Names were converted to human gene symbols, whatever the organism studied; row order is not kept.

Column: Table1.XLSX-Sheet1-PIK3CA
Caption: Click here for additional data file
Genes (153): CYBA, FGA, CASP1, FGB, MSN, CLCN5, SERPINB1, ITGB2, PRKCA, PRDX2, ACTN4, PGK1, AZU1, ACTN1, IRAK4, TLR4, PPIA, ACTR3, MTOR, FPR1, CTSG, H2BC21, TLR8, HDAC1, H2AC4, CAT, ALDOA, HMGB1, FCGR2A, SIGLEC14, GP1BA, FCGR1A, MAP2K1, ITGB3, HSPA1A, HDAC9, CLEC6A, MYL6B, SELPLG, IGH, S100A12, VDAC1, PLCG1, NCF1, ACTG1, HDAC4, H2BC11, PFN1, UBA52, RAC1, HDAC10, AGER, VSTM1, LTF, PIK3CB, H3C1, PRKCB, DEK, CASP4, MAP3K7, H4C1, ELANE, GSDMD, HSPA1L, PIK3R5, IL10RA, LYZ, SIGLEC9, VDAC2, CSF1, HDAC5, HAT1, C5, CLCN3, NCF2, SIGLEC5, LDHA, PRKCG, NCF4, HSPA8, CORO1A, CAPZA1, AKT1, CYBB, TKT, HDAC8, RETN, FGG, HDAC3, VWF, ITGA2B, TPI1, HDAC7, ATG7, GSN, CAMP, MMP9, NFKB1, CLCN4, C3, LCN2, LDHB, ENO1, MAPK3, ANXA1, SELP, HDAC6, RIPK1, PADI4, PIK3R1, TALDO1, CLEC7A, RELA, PIK3CD, ITGAM, CSF3, MAP2K2, ITGAL, PPIF, CTSC, IL10RB, PIK3R3, CR1, PLCG2, AQP9, RAF1, HDAC11, RIPK3, C5AR1, TNF, SRC, GPI, ACTA2, ANXA3, MAPK1, H3-4, ARPC1B, ACTB, TLR7, SYK, PIK3R2, H2AC1, AKT3, H2BC1, HDAC2, TLR2, MPO, H2BC3, AKT2, RAC2, GAPDH, VDAC3, CSF2
